Gene lists read by software from the paper's tables and supplementary files (Rummagene). Names were converted to human gene symbols, whatever the organism studied; row order is not kept.

Genes (9): STAT5B, SLC8A1, ISYNA1, FARSA, HLF, SLC25A12, SNAI2, NT5E, VAMP3
Column: bjc2011435x1.doc-0-Gene
Caption: Click here for additional data file

Genes (17): DKC1, ILK, GNAZ, PPP1R12B, SLC8A1, STK16, ELF4, SLC25A12, RPL39, EPB42, SRSF9, ISYNA1, SNAI2, CES1, PDE2A, CYB5R2, GABRD
Column: bjc2011435x1.doc-1-Gene
Caption: Click here for additional data file

Genes (43): GPR161, NME1, GSTP1, TP63, KRT15, GJB1, FGFR2, ABCC4, SNX7, DCAF11, EIF2AK1, GBP2, SND1, PGLS, MAOB, CLU, KCNJ8, RND3, TRIM29, FOXA1, MPZL2, COL17A1, SNAI2, ZMPSTE24, CAV1, EPCAM, SHQ1, SCRG1, POLD2, ISYNA1, ILK, MYOF, HPN, GOLM1, CAPG, AKR1A1, KRT5, CLIC4, LAPTM4B, HSPB8, ATP2B4, TSPAN13, LAMB3
Column: bjc2011435x1.doc-2-Gene
Caption: Click here for additional data file

Genes (15): CLU, CORO1C, EPCAM, FGFR2, GPR161, TRIB3, PLEKHB1, TCF7L1, CAPG, ISYNA1, HPN, LAMB3, ATP6V1F, MAPRE1, PER2
Column: bjc2011435x1.doc-3-Gene
Caption: Click here for additional data file

Genes (6): HPN, LAMB3, AMACR, MYO6, ABCC4, CSTA
Column: bjc2011435a.nxml--Unnamed_0
Caption: diagnosis assigned to the corresponding biopsy tissues. The best discriminant model contained six genes (**Table 5**)  Loadings of the six genes in the signature discriminant between non-tumoural and tumoural wash-off samples from transrectal prostate biopsiesABCC4AMACRCSTAHPNLAMB3MYO6

Paper: PMC3242534
